Gene lists read by software from the paper's tables and supplementary files (Rummagene). Names were converted to human gene symbols, whatever the organism studied; row order is not kept.

Genes (26): FGFR2, TP53, KRAS, MAP2K1, NRAS, EGFR, IDH2, PIK3CA, FGFR1, NTRK3, STK11, HRAS, ROS1, NTRK2, ERBB2, PTEN, CTNNB1, BRAF, KEAP1, FGFR3, IDH1, NTRK1, MET, RET, ALK, FGFR4
Column: Table1.docx-0-Gen

Paper: PMC12340238
